Paper: PMC6878918
Gene lists read by software from the paper's tables and supplementary files (Rummagene). Names were converted to human gene symbols, whatever the organism studied; row order is not kept.

Column: pgpm-12-341.nxml--Gene
Caption: (KCNH2) affect the antihypertensive responses to CCB or the risk of adverse cardiovascular outcomes120–124 (**Table 4**)  Summary Of Studies On The Pharmacogenomics Of Calcium Channel BlockersCACNB2KCNMB1CACNA1DCACNA1CKCNH2CYP3A5CYP3A4PICALMTANC2NUMA1APCDD1PLCD3
Genes (12): APCDD1, CACNA1C, CACNA1D, CACNB2, CYP3A4, CYP3A5, KCNH2, KCNMB1, NUMA1, PICALM, PLCD3, TANC2
